Paper: PMC8166717
Source: Rummagene, which extracts columns of genes from supplementary tables. Genes are given as human symbols even where the study used another organism, and not in the table's order.

Column: 12015_2020_Article_10103.nxml--Human_Gene
Caption: was isolated using NucleoSpin RNA II (Macherey-Nagel) according to manufacturer instructions. The amount of 0.5–**1**  qRT-PrimersRSP9ID1ID2ID3SMAD6ACVRL1ACVR1BMPR1ABMPR1BACVR1BACVR1CTGFBR1BMPR2ACVR2AACVR2BTGFBR2INHBANOGKDRCDH5PECAM1ICAM1vWFVEGFR1NRP1ENGNEDD9PMEPA1UNC5BSGK1SMAD9HEY2JAG1LFNG
Genes (32): ACVR1, ACVR1B, ACVR1C, ACVR2A, ACVR2B, ACVRL1, BMPR1A, BMPR1B, BMPR2, CDH5, ENG, FLT1, HEY2, ICAM1, ID1, ID2, ID3, INHBA, JAG1, KDR, LFNG, NEDD9, NOG, NRP1, PECAM1, PMEPA1, SGK1, SMAD6, SMAD9, TGFBR1, TGFBR2, UNC5B
